Paper: PMC6125331
Source: Rummagene, which extracts columns of genes from supplementary tables. Genes are given as human symbols even where the study used another organism, and not in the table's order.

Column: fendo-09-00501.nxml--Annotation
Caption: 77.71% reads were successfully aligned to the goat genome. All samples had at least 91.0**4**  The genes involved in gonadal hormone secretionNTSADORA1CRHUCN3GNRH1CACNA1CE2F2PDGFRB
Genes (8): E2F2 ADORA1 PDGFRB NTS CACNA1C GNRH1 UCN3 CRH

Column: Table_5.XLSX-Sheet1-Integrated_analysis_of_changed_genes_between_DMRs_and_DEGs_in_CHH_patterns
Caption: indicated 48 DEGs were involved in the CG methylated pattern (Supplementary Table 3), while 4**5**  Integrated analysis of changed genes between DMRs and DEGs in CHH patterns  Click here for additional data file
Genes (20): NTS MVB12B ATP11A KCNG1 PPTC7 NENF DDT RAPGEF2 RREB1 TANC1 PTPN21 MYRF PRR5 RAB38 KIF21B CEBPA RGS6 PADI2 RXRA NFASC

Column: Table_4.XLSX-Sheet1-Integrated_analysis_of_changed_genes_between_DMRs_and_DEGs_in_CGH_patterns
Caption: 7A shows DEGs for different methylation patterns in the hypothalamus. The upper figure indicated **4**  Integrated analysis of changed genes between DMRs and DEGs in CHG patterns  Click here for additional data file
Genes (37): CEBPA MYRF HK3 COL4A2 GBX2 NGFR FREM2 PTPN21 TNKS2 THBS1 PADI2 ATP11A NACC1 PCDHGA9 EPS15 LRRC32 APC2 LDLR RAB38 PLEKHO1 SFRP1 LHX8 SCGN MEIS2 PRR5 SECISBP2L CACNA1A RREB1 SLC7A1 RGS6 PDGFRB AMOTL1 PCDHGB6 ADGRA2 FAT1 MVB12B KIF21B

Column: Table_3.XLSX-Sheet1-Integrated_analysis_of_changed_genes_between_DMRs_and_DEGs_in_CG_patterns
Caption: upper figure indicated 48 DEGs were involved in the CG methylated pattern (Supplementary Table **3**)  Integrated analysis of changed genes between DMRs and DEGs in CG patterns  Click here for additional data file
Genes (37): HK3 RREB1 KCNJ11 NENF PRR5 SMURF1 CACNA1A CACNA1C ATP11A SHISA9 SOX13 PTPN21 HSPG2 PADI2 DCC PDGFRB PCDHGA9 MEIS2 IL1RAPL1 CRH SRRM1 SATB1 SDK1 RXRA KIF21B HNMT KLF4 TTYH3 RGS6 PCDHGB6 LDLR KCNG1 NFASC COL4A2 PENK SFRP1 NKD1

Column: Table_1.XLSX-Sheet1-Unnamed_2
Caption: for sequencing to identify genes that might influence sexual precocity performance. High-throughput RNA-Seq generated 2**1**  DEGs of pubertal Jining Gray goats  Click here for additional data file
Genes (152): CYSLTR1 ZFP36 SCGN DGKH UCN3 ABCC3 SHISA9 APC2 SATB1 KLF4 HK3 TANC1 PPP1R1B LHX8 NACC1 MOBP CDK3 MSLN HIF3A PAQR9 SPPL2B PCDHGB6 EPPK1 NRIP1 GSTM2 ARID4B LDLR ATAD2B SLC44A5 PADI2 STRN CIB2 IDH1 E2F2 SDF2L1 HNMT NTS TSPAN33 SRRM1 AFDN KIF26A KANSL1L GPRASP1 RASSF9 DECR1 TET3 ADORA1 UST IL1RAPL1 GNB4 TAF9B LRRC32 MANF MPC2 CYBA CHTF8 PLEKHO1 ATP11A MEIS2 DOT1L SHISA7 MVB12B HDAC5 CITED1 KIF21B PTPRB PENK GAS7 NFU1 GBX2 NKD1 CRY2 FMNL3 FBXL18 NFASC PDGFRB CEBPA TTYH3 RPRM CASKIN1 AMOTL1 DOCK4 THBS1 HLA-G SLC10A2 PPTC7 DDT SECISBP2L FREM2 DIRAS1 SIRT2 MYRF SETD5 TNKS2 GNRH1 FN1 CACNA1C HSPG2 NGFR AUTS2 SMURF1 PYCARD RAB38 IL6R RGS6 PCDHGA8 ARHGAP21 CRH GJC3 SFRP1 HDDC3 DCBLD2 KCNJ11 CFHR1 ZFP28 COL4A2 FASN COBLL1 KCNG1 ABCB11 KCNC1 RAD54L2 PRR5 GADL1 RAPGEF2 ARHGEF10 SDK1 ATP6V1C2 FAT1 CACNA1A RXRA COX14 AKAP12 HCFC1 FKBP11 CALCA NENF LHX6 SOX13 PTPN21 SLC7A1 PCDHGA9 ZC3HAV1L EPS15 FOXG1 PDYN ADGRA2 TBR1 PLEKHA1 DCC PFDN2 RREB1

Column: Table_6.XLSX-Sheet1-Unnamed_3
Caption: their interactions were revealed (Figure 7B, the yellow-labeled genes are the DEGs; Supplementary Table **6**)  DMR genes that are involved in GnRH and neuroactive ligand signal pathways  Click here for additional data file
Genes (67): GHRH CALM2 CHRNB4 MAPK1 CAMK2A MC4R NPFFR1 GNA11 HCRTR2 PLCB1 CDC42 CRHR1 AGTR1 ITPR1 ADRA2B CHRNA6 CHRND ADCY9 DRD2 GRIN1 RXFP2 CNR1 TRPV1 GCGR PTGIR GRIK3 HRH4 MAPK10 PLA2G1B LGR5 GABRP MCHR1 GNAS GABRE GLRA3 ADRA2C LPAR1 ADORA2A CHRNA2 GALR1 VIPR1 GRIK4 CRHR2 CACNA1C HTR1B P2RX4 ADCY5 HRH2 CHRM2 ADCY1 GRIN2C CHRM3 EGFR NPY HTR2C GRM2 PTGER2 VIPR2 MAP2K6 GRM4 TACR2 ITPR3 MLN CHRNA4 HRH1 ADRA2A F2RL2
